Source: Rummagene, which extracts columns of genes from supplementary tables. Genes are given as human symbols even where the study used another organism, and not in the table's order.

Genes (311): PITPNM2 BLVRA HERC2 HECW1 GLIS3 FNDC1 LAMB3 ANLN RFX8 ANO8 ANPEP KCNN3 SLC43A1 BST2 MIDEAS CPE NCOR2 CHLSN GRK5 ILDR1 PRDM8 RIN3 MICAL2 TPPP3 C3AR1 TRIM26 CYFIP1 KCND3 PAPSS1 PDLIM4 GAB1 PDE4D SLC25A13 COL28A1 STARD4 ECE1 LHFPL2 CCDC32 DENND2D UTP11 MRAP2 MYO18A FGFR2 TULP4 FN3K IRS1 ARNT2 ZMIZ1 BRD3 SLC49A3 CD109 CDKN1A RPS6KA4 LPP STX1A NIBAN1 PANX1 COL9A1 TANC2 INPP5A SH3PXD2A FOXF1 TNS3 AQP1 LRRFIP1 RIPOR2 FHAD1 TET1 PRDM16 KCNMA1 PKP4 MAST4 BOC LARGE2 EBF1 CREB5 LRP5 IRAG1 ACSF2 LOXL2 WLS SMAD6 DCLK2 PLXDC2 CREB3L1 TDO2 KDM4B AP2A2 GXYLT1 AXIN1 DNHD1 LRMDA VPS13B FBXL18 EPB41L1 TRMT44 HIC1 RBPJ DKK3 MED24 STK10 EPHB3 SGCA CCDC149 CTBP2 SLC6A6 MLEC RBFOX2 ADGRV1 SLC1A3 TSC2 PIEZO1 DENND3 BCAT1 MSI2 HMCN1 NAV2 TBC1D1 CAMK1D SLC35D4 CCDC3 TENM4 APBB2 FAAH ZFYVE21 KLHL29 NDRG2 CLNK ABTB3 ITGA3 PCED1B TSPO DCAF4 PXDN PRRX2 ANKRD11 SESN1 ALPK1 GREM1 PPP1R18 RUNX1 ATP1B1 NCALD ZNF592 MSX1 ZFYVE9 RPS6KA2 ST14 IGFBP4 SPRED3 TTYH2 NEU4 CD59 RGMA BMP6 NFATC1 LRIG1 CYSTM1 ZBTB16 IL4R FGFR3 DGKI SYT8 BMPR1B TRAFD1 ZNF354A TBX2 FHIP1A BPI KCNN4 SOX5 PDZK1 STK24 PLEK ZDHHC12 ABLIM2 NUDT1 THADA DAP SLC39A11 SWAP70 POLK SPRED2 CPNE2 FANCC PALM2AKAP2 LGALS12 PAWR FOXO3 CFAP20DC CPEB3 TNXB DIP2C COL11A2 NLRC5 E2F8 KDM2A PRKCD TBC1D22A PTPN6 MAP1B UXS1 SHTN1 RXRA SH3BP5 ARHGAP10 GJB2 CGNL1 CLASP1 WDFY3 BCL2L14 STK39 GBP3 ITPRIP SH3BP4 DPYSL2 NRXN2 BAIAP2 STC2 STOML1 NCDN ARID1A GALNT2 BTBD3 KCNH7 ARHGEF3 GRIK4 CACNA1G CADM1 ZC3H11A WIPF1 ARHGEF10 DAAM2 NFIL3 TRPC4AP DYNC1H1 GAS7 LIMS1 TNP1 RAI1 WWC2 DCAF5 ADAMTS17 DYSF TCEANC2 DHRS3 TMPRSS5 ATXN7L1 LCN2 DTYMK JCAD PCMT1 SCNN1A MACROH2A1 LAPTM5 LARS2 STK32B CAPZB SH3PXD2B PIP5KL1 FAM13A ZNF423 INPP4B HIVEP2 SMOC2 FGFR1 UTS2 RARRES1 SLC2A1 ZEB2 NPR3 ZNF551 RAB11FIP4 TSPAN13 PSPC1 HIBCH RAB3B TIAM2 UNC13D SLC1A2 PRKAG2 TAF5 NBL1 NAA25 CMIP FGD5 RASA3 ZNF714 NDUFA12 TRPV2 ANK1 PCID2 KANK2 ZC3H3 SLAMF8 SMG9 UBE2L6 FAM53B DHCR24 PRMT1 EXT1 ALX4 SLC35G1 FAM193B TRPM8 PLXNA4 THRB ARHGAP24 SSBP3 NAV1 PLXNB1
Column: Supplementary_Data2.xlsx-Sheet1-Unnamed_3
Caption: and OA cartilage from GSE63695. A complete list of the DMS is provided in **Table SII**  A complete list of the DMS between OA and normal knee articular cartilage from the dataset GSE63695

Genes (7): GAPDH MAP1B STC2 ANLN FNDC1 KCNN4 SCNN1A
Column: etm-22-01-10151.nxml--Gene_name
Caption: When comparing DEGs and DMGs, 15 common genes were identified as presented in **Table III**  Differentially expressed genes harboring differentially methylated sites between OA and normal knee articular cartilageGene symbolANPEPMAP1BFNDC1TPPP3ANLNBMPR1BKCNN4SCNN1ASTC2B, Hypomethylated in OATRPV2LHFPL2IGFBP4BTBD11CAPZBAQP1

Genes (15): SCNN1A CAPZB TRPV2 LHFPL2 ABTB3 IGFBP4 ANPEP MAP1B FNDC1 BMPR1B AQP1 STC2 ANLN TPPP3 KCNN4
Column: etm-22-01-10151.nxml--A_Hypermethylated_in_OA

Genes (234): ARHGDIB RAB27B PCDH18 CTSK CSRNP3 KPNA2 PLBD1 ARPC5 SLITRK6 PLXDC1 LRRC17 ANTXR1 PTN TYROBP ALPL PGAP6 ARHGAP18 AOC2 S100A4 DOCK10 RNASE1 TUBA1B FAM111B LRRC8C TPPP3 THBS2 NID2 TLL1 RAC2 TBXAS1 GLB1 SFRP4 MXRA5 SGK1 SUCNR1 SULF1 PLEKHG1 SPOCK1 SPARC ADCY7 NAV3 TMSB4X CD28 RCC2 CDK6 SH3KBP1 OLFML2B CDKN3 CD163 PCNA EXTL2 DPT BMAL2 TBC1D9 C1R CENPN PLAU GM2A THY1 TFDP1 EDA2R TMEM176B RAB31 LEPROTL1 PCOLCE EZH2 PLK1 FNDC1 GABRB2 TSPAN11 CAPZB TREM2 CMTM3 NCEH1 PLTP PTPRC SERPINA5 FBLN5 POSTN NIP7 HLA-DRB1 ARHGAP11A NCAM2 PRSS23 ARL4C C1QC YPEL4 ANGPTL1 S100A3 SLC44A5 IGFBP4 MME TNFAIP6 HLA-DRA SGCD ADAMTS2 MPEG1 CD300C GEN1 CCR1 MS4A6A BMPR1B LHFPL2 ADGRA2 PANK1 PDE3A CYBB NRP2 MMP13 VGLL3 CA12 OSTC TNFRSF9 GMFG CRABP2 ACOX2 MAP1A LRRC15 C1QB DTL ALOX5AP MEST IFI30 GPR161 CSF1R COL1A1 CYB5A EPDR1 ROR1 SPC25 ITGAM STAB1 SLCO2B1 LSAMP KCNN4 FAP MSR1 ARHGAP28 MYEF2 GPC4 FADS2 OSBPL3 ABCC3 CDH2 VSIG4 COL6A1 TOP2A LILRB2 PIK3AP1 ITPA GDE1 EHD3 TRPV2 PRR11 NUSAP1 KIF23 CENPF ADAMTS16 FLRT2 NCF4 MMP19 UCHL1 HLA-DMB SLC16A6 CALD1 C1QA RAB23 UBE2C COL1A2 ANPEP TTC9 CENPW LEF1 SEMA5A PLEKHS1 GPR153 ASPM CCNE1 CHN1 GAS2L3 MAP1B CDK1 PLCB2 ANLN LTBP1 GPR176 CCNA2 FPR3 HJURP MARCO KIF20A BMP1 COL5A1 TRAPPC1 HSPA8 SRPX KHDRBS3 CELF2 LIPA VEGFC CAMK2N1 NCAPG MMP2 REEP4 SERPINF1 ABTB3 COL6A3 ECM1 HECW2 PTTG1 SNX10 ABHD6 EVI2A GNG2 RAMP3 CCND1 TWIST1 MMP9 TNC LILRB5 ANO1 NRP1 AQP1 GNG11 CLEC3B AURKA PEDS1 ADAMTS7 PARP15 PPIC C2 TSPAN15 GALNT1 SEMA3C
Column: Supplementary_Data1.xlsx-Sheet1-Table_SI_The_full_list_of_the_common_DEGs_between_OA_and_normal_cartilage_from_the_datasets_GSE113825_and_GSE114007
Caption: were downregulated in OA. The full list of the common DEGs is provided in **Table SI**  The full list of the common DEGs between OA and normal cartilage from the datasets GSE113825 and GSE114007

Genes (53): EPS8 GPM6A DIRAS3 MYOC ERICH1 PAK3 SREBF1 PPP1R3E APOD PTPN22 BCL6 SGSM1 TIPARP PHF3 ALDH1L1 CCNB1IP1 TMOD1 SAMD12 SLAIN1 LAYN STC2 GPX3 PAIP2B ADAMTSL2 CXXC4 OXNAD1 MOGAT1 ZHX2 CITED2 CTH RORC NDNF TSPYL2 NR1D1 ZKSCAN1 WDR5B SCNN1A PATJ DPY19L2 SH3RF2 ASS1 GPRC5C GBP2 BEX2 CYTL1 AOX1 PALD1 TPRG1 SLC38A3 TBX4 PPP4R4 PARM1 ADSS1
Column: Supplementary_Data1.xlsx-Sheet1-Unnamed_1
Caption: were downregulated in OA. The full list of the common DEGs is provided in **Table SI**  The full list of the common DEGs between OA and normal cartilage from the datasets GSE113825 and GSE114007

Paper: PMC8120505
